Paper: PMC8494929
Source: Rummagene, which extracts columns of genes from supplementary tables. Genes are given as human symbols even where the study used another organism, and not in the table's order.

Column: 41598_2021_98470_MOESM2_ESM.xlsx-up_Induced_vs_Control-Unnamed_8
Caption: Supplementary Information 2
Genes (33): GMIP PAPOLA MYL6 ZNF236 RANBP17 XPO1 CTTN WSB1 RAB5IF THBS1 MTX2 COL5A1 SAFB2 DGKI FBN2 BBS9 OIT3 USP33 CEP70 CCDC7 COBLL1 TSNARE1 CDYL2 NBAS ERBB2 TBC1D1 SORT1 PANK2 NOX4 RBM27 BMPER SLC8A1 FNDC3B

Column: 41598_2021_98470_MOESM2_ESM.xlsx-down_Induced_vs_Control-Unnamed_8
Caption: Supplementary Information 2
Genes (31): ATXN10 MOV10L1 PSMA7 TMEM138 OPTN AFAP1 GAPVD1 TJP1 ELMOD3 ARHGAP35 ARHGAP5 PDE8A CCDC134 KCNN2 SCNM1 VPS13D PTK2 PEAK1 TRIO ME2 TBCEL BPTF VPS35L UBXN7 UBQLN1 BACH1 TCF20 PAFAH1B2 ME1 RAD23B ZFY

Column: 41598_2021_98470_MOESM2_ESM.xlsx-circRNA-miRNA-mRNA_network_node-Unnamed_1
Caption: Supplementary Information 2
Genes (368): ENDOU RALB ZNF23 URAD MYL6 ADCY1 ZNF655 VOPP1 TWSG1 GPRIN2 RAB11B MICALL1 HAVCR1 TMEM41B MMD2 KSR2 YIPF1 KRTAP5-5 PLEKHS1 SDCBP CCDC78 STMP1 PANK2 ZNF667 IGSF1 ZNF714 POLR1F NTAQ1 CCDC179 EEF1AKMT3 NFAM1 ZNF479 ACKR2 SSX3 POU3F4 TNFSF18 ZFP30 CD300E ZNF728 PSMD11 CDSN TXNDC2 BATF ZNF286A TMPRSS13 PRUNE2 DYNLRB1 LURAP1L TRNT1 CHD6 RGMA CCND3 ZNF256 ZNF35 PABPC4 PPDPFL DBNL SERPINA9 KCNC3 GRIN2B ZNF471 HAUS4 CAPN15 C1QTNF5 WDTC1 SPMIP6 CDKN2AIP FLG2 IL1RN TOR2A TRIM39-RPP21 CYBC1 PRG2 GPR141 CTLA4 RBAK HSD11B1 SSX2B CD33 FAM47B ZBED3 GIMAP6 ATP6V1G3 TNP1 CCR8 HELLS HCFC1 OMP ZNF772 LETMD1 SOX1 PGP OSGEP KCNJ6 ULK3 BBC3 C1orf185 PLEKHN1 C5orf15 HLA-DPA1 LY6D RNF138 ZNF544 RUFY2 SACK1G BTD TMIE TNMD IL17RD CNFN KBTBD4 PSMA4 TUBB4A COLEC11 LRRD1 CCDC144A ZNF37A EHF GMFB NOVA1 ZNF99 CAMK2N2 UBALD1 SLC10A3 EP400 COL5A3 ANG GPR137 TAP2 CYB561D1 IRAK1 MINK1 ASB11 KLF7 POTEE IGF2 SLCO3A1 GIPC3 ZNF569 WSCD2 PACS1 MED1 DERL2 ZNF587 MRPL27 ALLC PCNP TIMM22 MED19 PPP1R16B RLIM HCFC1R1 ZNF880 TRARG1 MMP19 FMO2 VANGL2 TMEM213 ZNF233 SSR2 MAGEA11 SSX2 FOXI2 MEAK7 PGRMC2 OSBPL10 COPS5 IFT52 SOFU1 ZNF738 MS4A6A SMIM3 SACK1F TRIAP1 TMEM164 PDZD2 CRYGC ZNF12 NF2 FAM221B OR2D3 PATL2 RNF185 RNF181 RASSF4 PLCXD1 ZNF616 EID2 ZNF225 LRATD1 NBPF20 CLK3 DBI UBN1 ZNF488 EDNRA CIPC PDGFB C1QTNF7 CMC2 TEPSIN LCP2 MDH1B ZBTB2 MASTL PRX UNC5D FKBP15 HNRNPD PFN1 ITPRIP MT-ATP8 ZCCHC13 ASPNAT FRRS1L GBP2 LIN54 PITPNM3 WDFY4 KRTAP20-4 IFNK MZF1 ISCA2 URM1 FHL5 LILRA5 TIPRL MRPL48 TMED7-TICAM2 IFNW1 SERPINB1 ZZZ3 COX15 HMGN4 LMTK3 PRRG4 GABRG3 FUT9 ZBTB7A SAA1 ZNF33A RSPH10B GGT6 PRMT8 ZNF30 CSRNP3 ENHO FOLH1 APOBEC3F SYTL5 ANKRD52 KCNE2 RAB12 SCAI TLCD2 PCLO DDX11 ZNF528 TFRC USE1 H6PD SNX12 MRGPRX4 FEZF1 C3orf22 BHLHE40 CCL28 TSPAN19 H4C8 NDUFS6 PPARA SUOX ZNF627 RNF222 BCKDK NFIC TSPAN8 FCN1 SMPX LBX2 PFDN1 HIF3A OR4A16 ATP6V1G2 OSTN PP2D1 DEFA1B ARID3B CHTF8 ZNF791 F7 OTOR CACNG8 FLG TTYH3 RSPH10B2 CLBA1 TARS1 SH2D5 TLN1 PLCXD2 SUB1 SRGAP1 CCL22 CCDC163 ASCL1 PLN PRM1 CYSTM1 ZNF460 NEBL PSG11 EPB41L5 NT5C1A ADD2 WNK2 ELN RIC3 PROZ SYT2 REXO2 FAM222B STX3 MGAT1 MT3 CIRSR DEFA4 FBXW5 SMR3B ZFP69B RNF146 ONECUT3 DEFA1 TAFA1 S100A16 AHRR AAK1 ST8SIA4 S100A7A LRMDA VSTM1 PIN4 DST CYP3A5 TNRC6B DEFA3 MRPL23 MDM4 NPM2 CLEC7A ZDHHC13 NHERF2 FAM169A YWHAQ MRPL43 NSMCE1 FSHR FYCO1 SRSF6 GLIPR2 USH1C ADAM29 CSNK1G1 RMI2 ST8SIA2 UCN2 CNR2 CCL14
